Paper: PMC12283414
Gene lists read by software from the paper's tables and supplementary files (Rummagene). Names were converted to human gene symbols, whatever the organism studied; row order is not kept.

Column: 41588_2025_2223_MOESM3_ESM.xlsx-2_South_African_Enriched_Funct-Unnamed_7; 41588_2025_2223_MOESM3_ESM.xlsx-2_South_African_Enriched_Funct-Unnamed_8
Genes (64): DYTN POFUT4 VPS13B HOXC11 CPO ZSWIM2 GADL1 UBXN2A CAPN8 CCDC32 CAPN2 TARBP1 PIK3C2G VWDE LRGUK DCC CAPNS2 MGAM2 FN3KRP HSD17B13 ATP12A AKIRIN1 MMP10 AFAP1L1 ASPH FSD2 TMEM235 SERPIND1 ATP13A5 PLB1 TEX26 NCAPD2 CTSW MRPL58 SLITRK6 ECI1 CFAP54 TBC1D30 KIF16B RNFT2 SPMAP2L DNASE1L3 VIL1 LYSMD2 ZNF785 FAM180B BNIPL ALPK2 GASK1A NWD1 RILPL2 SLC6A18 ARHGEF10 HECTD1 PAFAH2 GFPT2 GALNTL5 DDX27 ING1 TMEM201 TMEM220 GIMD1 OR56A3 SEC31B

Column: 41588_2025_2223_MOESM3_ESM.xlsx-5_xCell_GWAS_Loci-Unnamed_4; 41588_2025_2223_MOESM3_ESM.xlsx-5_xCell_GWAS_Loci-Unnamed_5
Genes (13): ACKR1 TRERF1 SMARCA2 SIDT1 SPATC1 TWSG1 SIPA1L2 SOX5 SLC22A11 DIP2A DDR2 CAMK2D BNC2

Column: 41588_2025_2223_MOESM3_ESM.xlsx-14_cis-ieQTL_Results-Unnamed_2
Genes (317): PHLDA1 CAT PPM1F ZFP90 RBM39 PCSK7 NUP214 MASTL IL5RA VPS36 DMWD INTS2 DHRS7 TBC1D5 PTGER4 RNF130 BIRC5 TMEM106B PMP22 PAPSS1 PHC2 SESN1 PARP10 UBXN2B MINDY1 PAPOLG IRAG2 MANSC1 PSMD2 VSTM1 CD44 BACH2 YES1 IVNS1ABP PCSK4 ERP27 UGT2A3 TTC8 RCBTB2 YME1L1 COG3 HNRNPA1 ATP13A3 CENPK BANK1 FAM228B NFATC2 C1orf122 OIP5 COPA USP10 RAD23B ICAM3 SDHAF3 APAF1 MARS1 RPL18 EPS15L1 NAPG PPP6R1 METTL25 APOL2 SMG5 PPP6R3 CEP78 ZC3HAV1 COLGALT2 GPBP1 ZNF33A RHOT1 PCSK5 ARLN NOTCH2NLC ARPC1B CEMIP2 PPP2CA PLAAT4 OTUD3 JUP PRMT5 NEBL ETV3 GPR155 LMO4 ATF2 ARAP2 GTF2A1 CASD1 TSPAN17 EDC4 FOXO1 ZNF641 FAM13A ARFGAP2 ARID3A RNF40 DEF8 SNX22 LAMTOR4 TTC39B E2F1 RPS25 CLCN1 POLDIP3 TBC1D10C NPLOC4 EXOSC7 ATP9B IDI1 MDM4 UFL1 HIP1 ANO9 C1GALT1 MFN2 COPS3 ACSL3 CARM1 VOPP1 NSUN6 PMS1 MBNL1 PTPRK SET FEM1B MACIR RNASEL APMAP TMEM232 ATXN3 CST7 ZBP1 SNW1 RPL37A FAM114A2 USP53 NACA2 PARP16 SIRT1 HRK PPIP5K2 DSP ENTREP3 SUCLG2 MSRB3 GRB10 RFX5 MAP2K2 DPM3 LGALS1 GCN1 PEX5 TCF7 PSPC1 NEK9 STMN1 EHBP1L1 TMEM87B RPLP1 UNC119 ZDHHC20 PAFAH1B3 SEMA4A RALGAPA2 TRIQK CX3CR1 NAXE H2BC3 MS4A1 FLNB RNMT DDHD1 GM2A PKN2 YTHDC1 DUT CDYL2 ABHD13 MYOM2 POLR3C CERK TTC7A ATP6V1B2 ERO1A PRORP UBR4 QKI N4BP2L2 MINPP1 RNF115 ANXA1 PPWD1 SHPRH TLN1 ZSCAN29 MYEF2 TMBIM6 CD101 SIPA1 SMAD1 TREML4 SLAMF7 RPL41 RAF1 ACADS MTMR3 PI4KA NOD2 PPT1 SRRD SELENBP1 CSKMT RAB6A AKTIP PRPF8 MAF MRPL20 MGAT5 RETREG1 PAM ZFAND3 ERAP2 ZNF148 CFD ZSWIM7 CAB39 RRP7A SMPD3 GBA2 GOLGA3 TCEA1 TEC MLLT3 RNF24 DCAF10 RPSA ANXA7 CLEC12A RRM1 CLEC4C S100A11 SYNE2 ADCY3 TMX3 TRPS1 INPP4A PTAR1 OSGIN2 SYNE1 SLC67A2 CDC37 ACAP3 PSMC6 ZNF891 HS3ST3B1 KCNK5 ZNF559 ZNF782 LY75 ERN1 HDGFL2 TNIK VENTX HSDL2 CAPN2 GPM6A PARVG MR1 ADGRE1 GNA13 LRCH4 TRIM40 ZDHHC5 ZNF107 CLEC12B NR2C2 ABHD3 FOSL2 GPR162 PARPBP P3H3 SPATA7 MAPK1 TRIM22 FCGR2A EHD1 MAN1B1 ITCH TRAK1 RPL19 PDE4DIP CLN6 SORL1 WSB2 SLC11A1 RBL2 DNASE1 SHLD1 SCMH1 BRWD1 POT1 KANSL1 DGLUCY HDAC1 ITPRID2 ANXA3 EBF1 RPAP2 NBPF19 HSD17B3 PRPSAP1 SRGAP2C SEMA3G MRPS30 SPOPL IBA57 FGFR2

Column: 41588_2025_2223_MOESM3_ESM.xlsx-15_ieVariant_Annotations-Unnamed_6; 41588_2025_2223_MOESM3_ESM.xlsx-15_ieVariant_Annotations-Unnamed_7
Genes (250): TNFSF13B ZFP90 TBC1D10A RHOT1 DNAI7 PIAS3 GABPB2 SACK1E ZC3HAV1 ATP9B LPAR6 NPLOC4 CNIH3 VPS36 ANAPC1 RBL2 KMT2D SHPRH FRMD8 GTF2A1 PRKCZ CLEC4C GSTZ1 BRSK1 FHL5 SLC12A1 PARVB TBC1D5 SLX4 NEK5 TJP3 SNX27 CD101 RPL13 HNF1B METTL25 COLGALT2 SIRT1 UBXN2B CST7 ASH1L ASPHD2 TTC39B NSUN6 SDF2 TUFT1 ILF3 MASTL BET1L PMS1 COG3 RUNX3 RIN1 SLC3A2 MILR1 MYOM2 STAG3 TCEA1 MSTO1 LY75 TMEM232 COPS3 ISG15 PAPSS1 HCN1 CFAP61 DGCR6L TRIQK GM2A CSMD2 DENND4A ACBD5 NEBL COX8A GIN1 ZDHHC20 CLEC12A SMG5 CAPZB FCGR2A TTLL1 RTF1 SREBF2 SSU72L2 SMAD1 UNC119B FAM13A RB1 SLC22A25 RSKR NCKAP1L PRKCD TP53BP1 CD300LG KCNIP1 FBRSL1 SCN5A OOSP1 ANKS1B CEP78 ANP32E UGT2B15 SPOPL RAPGEF1 PACRG CFD CLN6 OPA3 TMEM8B BANK1 GRB10 GPBP1 HTR3D C16orf46 RPL19 PAM SCUBE1 FAM114A2 DTHD1 PARP16 AP1S1 PRUNE1 TMEM234 ARPC2 SESN1 NOD2 IFFO1 FOXN3 KISS1R MLLT3 SPATA7 NCOR1 ZBTB20 CD4 PRKCE TTC7B SYNPO2 TMEM106B TOPAZ1 NELFB PTGES3 RTN1 UBA6 DAPK3 PTPRK RAB6A WWOX VSIG10 JUP IVL TRIM5 ITCH MYO1D HIP1 SUCLG2 SLC67A2 DIP2C ZNF317 SEM1 TMPRSS4 TLR5 N4BP2L2 RGS8 GNA13 EPPK1 ANKRD35 SLAMF7 CENATAC GPRC5A CENPK SLC1A2 SF3A2 METTL2A TNIK SMARCA4 SAPCD2 ZNF121 CTSV COL5A3 CEMIP2 GREB1L FBLN5 ANKRD36B COPA JAG2 USP10 DCAF10 PRORP TREML4 DNMT1 PTK2B MFN2 VGLL4 COX10 ERO1A TSNAXIP1 HSD17B6 TRIM31 PCSK5 MREG FSTL4 CD244 PLEKHA6 EFCAB8 TEDDM1 SHLD1 C1GALT1 DNAH17 PSPC1 COLEC12 PHKG2 PLCXD3 PPIP5K2 SLC18A1 WDR43 LRP5 IGF1 TBC1D22A ERN1 ADCY3 C5orf34 BORCS5 TNFRSF18 MXRA7 ERAP2 LCE1C PVALB ACMSD VOPP1 CAPN8 SGTB SHLD2 MAN1B1 ULK4 PPT1 CHFR HBE1 HS2ST1 ITM2C MYOZ1 SH3BP5 PTAR1 ADARB2 SULT2A1 FOCAD CCDC102B CHD5 THSD1 VSTM1 FAM234B

Column: 41588_2025_2223_MOESM3_ESM.xlsx-17_PAN-UKBB_AFR_Coloc_Results-Unnamed_2
Genes (133): GALNS LPIN1 RARS2 PLAGL2 STK38 ZNF92 NUBP2 HLA-DQB1 FLACC1 HLA-G TNFSF12 EIF5B NADK2 L3HYPDH APBB1 LOC122539214 WIPF2 HLA-F CETP FAM161B HERC6 S100A11 CD52 SAT2 PARVB RAP1GAP DAB2 EIF3G ZMAT3 RBM39 SNRNP48 MED25 RIMKLB MINDY1 CITED2 ELOVL1 TMEM59 BACE1 CCDC134 ZNF595 LDHA CTSC SHFL NOTCH2NLC SIRAL2 CST3 USP48 ARHGEF2 EIF4H CMPK1 LRRC69 PREX1 HACD3 HLA-A RHOA ARPC3 CORO7 CATSPER1 EFCAB14 POLR3H CD36 SEC23B KIF22 SUSD6 JKAMP KCTD7 TRRAP ACTN4 STAG1 TEX264 S1PR3 SLC43A2 DOCK7 TMEM116 ADAMTSL5 WWOX CREB5 ERMARD RAD54L2 ANO9 HDGFL2 EVI5 MST1 ACER2 RBBP9 TMEM44 TMEM163 USP49 CYTH1 HIRA FERRY3 UBE3B MYBL1 WDR11 KDM3A MRPS34 COQ9 QKI PPP1R3B OTUD6B ELL2 PCSK4 INSIG1 TNIP2 MDM4 GLIPR1 ZNF746 ERP29 FYCO1 TOMM6 POLD2 SERINC2 PPTC7 GPATCH4 MOB2 TIMP2 RPL13 PIK3R4 CLDN5 LAMC1 VPS29 SYNRG MKNK1 PUS7L BMAL1 TUBGCP2 TIPRL TPM4 CHD8 ITGA4 USP24 DENND10 IRF7

Column: 41588_2025_2223_MOESM3_ESM.xlsx-17_PAN-UKBB_AFR_Coloc_Results-Unnamed_3
Genes (132): EIF5B DENND10 CMPK1 OTUD6B CD36 ARPC3 SUSD6 SYNRG HIRA MOB2 USP48 POLD2 IRF7 STK38 PREX1 ERMARD RARS2 FLACC1 PUS7L HERC6 CD52 SIRAL2 EFCAB14 STAG1 RPL13 TMEM59 RIMKLB ADAMTSL5 TMEM44 TNIP2 S100A11 ELOVL1 WDR11 CCDC134 PLAGL2 RBBP9 SHFL CST3 PIK3R4 CETP CYTH1 ERP29 TRRAP ANO9 NADK2 LPIN1 ZNF92 SLC43A2 KCTD7 CATSPER1 TNFSF12 POLR3H TIPRL HACD3 COQ9 NOTCH2NLC SERINC2 ITGA4 CTSC HLA-F UBE3B TIMP2 RAP1GAP TOMM6 JKAMP LRRC69 RBM39 ACER2 HDGFL2 S1PR3 SNRNP48 USP49 BACE1 EVI5 L3HYPDH ARHGEF2 ACTN4 EIF3G TPM4 HLA-G SAT2 ZMAT3 DOCK7 MED25 FYCO1 MINDY1 HLA-A APBB1 GLIPR1 TEX264 ZNF746 FERRY3 TMEM116 USP24 VPS29 KDM3A RAD54L2 ELL2 QKI BMAL1 CREB5 ZNF595 TMEM163 RHOA CITED2 PCSK4 CLDN5 MYBL1 GPATCH4 LAMC1 PARVB FAM161B GALNS MDM4 EIF4H MKNK1 PPP1R3B PPTC7 CORO7 KIF22 HLA-DQB1 WWOX MST1 WIPF2 LDHA INSIG1 CHD8 SEC23B TUBGCP2 NUBP2 MRPS34 DAB2

Column: 41588_2025_2223_MOESM3_ESM.xlsx-18_PAN-UKBB_AFR_Coloc_Variant-Unnamed_6
Genes (115): INTS14 ANO9 RANBP3L TMEM116 MAPKAPK5 RBM39 POLR3F CDHR5 FXR2 SMURF1 TMEM163 MAST4 HCK LIN52 PCSK9 CREB5 LPIN1 RAD54L2 MYO1H USP35 PPP1R3B ACER2 DENND10 EVI5 SIRAL2 KCNIP1 ATOH8 PACRG TPM4 DAB2 VASN SHBG NUMB SLC35A1 ITGA4 SERINC2 IQGAP3 PCSK4 TPST1 APBB1 CD36 EFCAB14 TIMP2 LOC122539214 ANP32E ASL SNU13 BMAL1 STIL IRF7 TNIP2 ZNF595 INSIG1 IGFALS HERC3 GALNS ZMAT3 TIPRL ERMARD THEM5 ACTN4 SLC43A2 ARPC3 CETP CCDC175 MAPRE2 VSIG8 SYNRG ELL2 MINDY1 ZNF746 KIF22 PIK3R4 SORD TCEANC2 FERRY3 SNRNP48 LIMK1 USP36 STAG1 PARVB PREX1 RIMKLB POLD2 TRAFD1 PPAN MKNK1 ELOVL1 PPP1CC MOB2 USP49 APBA3 AP2A1 FYCO1 FBXL20 RHOA CEP164 EIF3G CDYL DOT1L CCT3 JKAMP SUSD6 USP48 SPG7 WWOX GLIPR1L2 DAG1 CNGB1 TEF TUBGCP2 DOCK7 UBXN11 SUPT16H LRRC69

Column: 41588_2025_2223_MOESM3_ESM.xlsx-18_PAN-UKBB_AFR_Coloc_Variant-Unnamed_7
Genes (114): MKNK1 KCNIP1 NUMB ERMARD EVI5 POLD2 SPG7 VSIG8 RAD54L2 CCDC175 RIMKLB STIL ITGA4 CREB5 GLIPR1L2 CDHR5 CETP USP36 CDYL DAB2 POLR3F MAST4 SIRAL2 TPST1 RBM39 FXR2 PARVB PREX1 TNIP2 TPM4 TEF PPAN LPIN1 ELOVL1 LRRC69 SUSD6 ACTN4 VASN IQGAP3 USP48 FYCO1 UBXN11 TIMP2 KIF22 CCT3 IRF7 DENND10 ANP32E SNRNP48 ACER2 JKAMP TMEM163 MAPKAPK5 IGFALS MINDY1 ZNF595 ZNF746 SORD ZMAT3 TUBGCP2 BMAL1 DOCK7 STAG1 EIF3G MAPRE2 DAG1 APBA3 TMEM116 INTS14 PPP1R3B PIK3R4 PCSK4 TCEANC2 SHBG ANO9 MOB2 AP2A1 SYNRG ATOH8 SLC35A1 SERINC2 RANBP3L THEM5 APBB1 USP35 PCSK9 PACRG FBXL20 FERRY3 RHOA PPP1CC EFCAB14 SNU13 SLC43A2 DOT1L SUPT16H CNGB1 ASL SMURF1 HERC3 HCK TIPRL TRAFD1 MYO1H ARPC3 CD36 INSIG1 LIN52 WWOX CEP164 ELL2 LIMK1 GALNS USP49

Column: 41588_2025_2223_MOESM3_ESM.xlsx-20_PAN-UKBB_MA_Coloc_Results-Unnamed_2
Genes (826): ZBTB18 IGF1R TPM1 GRK5 FCGRT SERPINI1 C19orf38 ZFAND4 FAM234B PTPRJ MTOR PDLIM1 SIRT3 HMBS C1QBP TNNI2 SESN1 PRORP KLRC3 KAT2B ARGLU1 FGFR2 EXOSC10 PTK2B RER1 ARRDC2 ARHGAP30 OLIG1 TMEM87B MS4A7 CATSPERB EVI2B QNG1 ANP32B CTSW MCM3AP TMEM259 IFITM3 CSNK1G1 SRGN SERF1A BORCS7 MARCHF7 PRELID1 KALRN PPARA S100A9 SLC45A4 KEAP1 C11orf21 ANKRD17 TSR1 TWF2 CNOT1 TMEM263 TBX21 FHIP2B KLRC4 SLC39A13 RPP21 BCL2L1 OGDH HMMR GTF2E2 MDH2 RPS10-NUDT3 NPIPA5 KATNAL1 FBXW7 REST PDIA3 FCGR2B PLEKHA2 PKD1 CBL ST3GAL4 STARD10 PKN2 COPG2 SPACDR GIPC2 TPM2 WDCP JMJD6 ZNF132 RPL13 ATP6V1A APOL3 CYP2D6 NLRC3 SMG9 POR RHBDF2 RNF213 FARP2 MAP3K5 NT5DC2 TMEM185B UPP1 TOP3A IPO8 ATF1 DNAJC8 JAK1 PHACTR4 UGCG SCAND1 SECTM1 PPIP5K1 TIGD6 INTS13 NUP88 LRRK2 SSH1 VCP ZNF668 ILRUN BACH1 AMT MINDY2 PRKCQ ITGA4 BPTF CSTPP1 AKTIP ZFPM2 GAS2L1 H2AC13 CNIH4 MAP3K6 NAP1L5 IPMK UVRAG CBR3 SHISA5 IL17RA STYXL1 LARP1B PTPN2 ERI1 LASP1 SIK3 CORO7 HEBP1 CASP8 MIER1 TADA2B STAG1 PDCD1 HCAR2 DENND4A DDB2 RTEL1 TMCO6 ZNF320 ABO PPP2R2D LY6G5C USF2 BNIP3L SNX22 PLXND1 MYO1G RBL2 CD36 SBNO1 PSD3 DOCK10 CDPF1 PPP2R2A HKDC1 RAVER2 ACP2 SLC22A5 ATP5IF1 PGAP3 GFRA2 CREBL2 CEP63 PELO CATSPER2 ANKMY1 ZBTB46 IQGAP2 STK35 MR1 DCAF5 HACD4 ZNF281 LRRC25 FADS1 RUBCN SMC4 PPP2R3C CACNA2D4 CCDC32 MXD3 SPRING1 GPSM1 ANAPC4 QRICH1 CHST13 SERF1B SHARPIN NSMAF XPO1 USP7 ZNF282 SLC5A11 ATP8B4 LRATD2 RABEP1 PIAS1 DUS2 ARIH1 VKORC1L1 CHEK2 TRIP10 PARD6A TBC1D4 PTCH1 ARHGEF28 XBP1 SFI1 GCC2 FCHO2 PARP8 ORMDL3 ACVR1C TARS2 BCL2L13 KLHDC7B SAMD15 KIAA1614 LIPA ALMS1 PEAK1 MXD4 CCDC136 RALB ITK TPM4 GMIP ZKSCAN5 ZNF513 OSER1 KMT2E NOTCH2 KCNMB4 RCN3 PERCC1 CD177 ITGAL PSMD5 CAPZA2 RBM6 MESD LPAR2 CDK11B MPHOSPH9 IQCN GPATCH8 GARS1 SBNO2 ZBTB7B MYCT1 FOS MUS81 CDC42 DDTL CASTOR1 DCPH1 SPHK2 STAT3 NPEPPS HEATR1 CCDC9 TOM1L2 ENO1 PRXL2A BAK1 TNIP1 MS4A14 COQ8A PPOX CRTAP ANKRD33B ANXA11 LURAP1L IER5 SENP6 ENDOD1 SWT1 PRSS36 TUBGCP4 TUFM MIEN1 APEH C2CD5 KDM5A HEMGN CRTC3 SMPDL3B SNN SLC33A1 NFKBIA RUSF1 CANX TIMM10B NBR1 ZNF554 TRIM35 CD164 SIRAL1 PFDN5 DAGLB CDKL3 SLU7 SFMBT1 TTC19 MYO9B COX7A2L POFUT4 OPLAH DUSP14 RNF2 COPS4 H3-3B GCNT2 MEPCE RARA JUP DR1 AMPD3 B3GAT1 CNR2 FCRL3 KLF12 HPS5 PIH1D1 KCNA3 KRTCAP3 ABCA2 CIITA CDK5RAP1 TNFRSF14 KCNE3 SPTBN1 SEPTIN5 ZBTB35 SNAP29 RPL23 BET1L TRADD ATXN2 PSMG3 DOCK7 PPP5C ST3GAL6 PFAS ZNF792 MDM2 IFIT3 ZFP90 RAD23A NAA50 MED1 CD14 LY9 HELLS CSNK1D SH3PXD2B NFKB1 KMT5A ADD3 UBXN2A FADS2 HELZ2 PLXNA1 MMUT DEF6 YWHAE LASP1NB CXCR2 WNT11 RNF185 NPDC1 PSMB10 MUTYH TCTN3 UNC5CL RNF182 SLC41A1 SPI1 CSAD ZDHHC12 PTPN1 KLRC1 SCUBE3 KIF1B SLC35D1 SLC61A1 BAG4 DNAL1 TNFSF10 ERGIC2 FIBP HMG20A SRPRA SLC16A1 PSRC1 MINK1 CCDC154 STRADA TMEM42 RGS3 SGIP1 MROH8 OXSR1 NATD1 UBE2K UBA6 LYZ AKT2 ANAPC13 TMEM60 TENT5C HDGFL3 CIMAP1B C12orf76 RERE IFT122 MRPL43 TMEM121B ZC2HC1A AUH H4C8 TNFRSF10A HRK ZSCAN29 IGF2BP2 ATXN1 NLRC5 ID3 SCAP ACAP3 METTL21A ZNF654 FCHSD2 ZNF367 HIVEP3 STARD9 SLC7A1 CCM2 TBX6 PILRA TBC1D12 FHIP1A VDR CENPQ CCDC17 AKIRIN1 HLX RPA2 CDIP1 ATP13A4 TMEM50A MBNL1 IL18R1 SMARCD2 CARD11 ZBTB4 ST7L MED27 FBLN7 BLMH RASSF1 SPG7 SEC14L2 GPAA1 YEATS4 FZD5 CCDC142 SIRT5 ZNF273 SIRAL2 EHD3 POLR2K RAD17 SETD1B TULP4 TSPAN14 LYN PMAIP1 SIRPB1 CDK2AP1 NUTF2 YARS1 SELENOO SUPT7L KCNQ1 EEF1AKMT2 RBBP5 GTF2IRD2 TRIOBP PTMS COLGALT1 SELL DNAJC4 ZYX ABHD17C PARP11 WASF2 ADSS2 RSU1 CARMIL2 NBPF19 FAS TBC1D14 NUCB2 DLAT GALNT4 LNPEP ENTPD6 FUT7 USF1 ABCB4 CHRNE RPS26 ARAP2 CCDC175 HABP4 CCN3 ERV3-1 NFE2L3 CITED4 PCDHGA10 TAOK2 BTBD7 GKAP1 ADD1 KBTBD6 CPNE1 LUZP1 SPDYC LCN2 CASP10 C10orf105 BRD3OS SUV39H2 TMEM106B IFT20 C17orf107 STK10 ZNF341 DIP2A SLC25A24 L3MBTL3 ITGB4 S100A12 PROX2 SPN IL2RB RSF1 TNPO1 SENP7 TMEM131L VAMP8 SH2B3 SPATC1L SPC25 RNH1 SPATA20 CHMP1A MAF1 CHLSN NAA60 CSTF1 WAC JAZF1 SNX33 KDELR2 EHD4 SLMAP GCH1 ITGA2B SIK2 RAB3IL1 TK2 UAP1L1 MRPL23 METAP2 RNF145 HSF2 KCNN4 ZNF713 APBB1IP SLC26A6 ARID5A LMNA MYBPC3 BRI3 CBX7 BTF3 ASB2 RILPL2 THEMIS ANXA9 GRAMD1C ERAP2 RHD MRPS31 WASHC2C DUSP6 ADRA2A SENP1 TAF13 PLEKHA3 MBOAT1 RBBP4 ATP5MC1 PNRC1 VEGFA HSPD1 TRIP4 MTF2 GPR108 MTMR12 PLGRKT MS4A2 FAM53A SUOX CRIP3 TRIM24 SETDB2 ATAD2B NICN1 GRB2 TTC28 MLEC ADAMTSL5 FBXW8 SIRT1 ST6GAL1 PDIA5 SAPCD2 CSNK1A1 P4HTM TMEM120A YIPF2 HGH1 LITAF ATP6V0D1 CCDC92 LLGL1 NBEAL2 SERPINI2 ACO2 RNASEH2C MIF RAB7B CCND2 STIMATE PIK3R3 LRRC8B MORC2 SP140L LIMA1 XPO6 MIEF1 UBA7 RITA1 NQO1 IKBKE ARHGAP19 FAM117A GFOD2 TIMD4 TADA2A TTC13 NFIC NELFCD IKZF3 STRN3 USP42 AKAP13 ARVCF LCLAT1 TRIM46 TOP2B GPAM CAPS PABPC1 LAMB2 E2F7 CHD3 MEX3D TRIM59 NEURL4 NNT APOBEC3G EVI2A HBEGF TTYH3 CHD7 SLC1A3 UBXN6 WBP1L NEK6 HSD17B13 SPAG5 TEX261 TMED8 HNRNPK SYK PTPMT1 CABLES1 NAALADL1 RHOF MRPS21 PPA1 FBXO28 CD52 ABCC5 GABARAP FES GPR3 ZNF746 WWP2 ASPRV1 CLEC18A CCNI2 TAGAP SLC26A2 ARMH2 WDR6 TCAIM SMUG1 TMPPE EPHB1 RCHY1 TCAF2 ATP2B4 STK39 ATM TIGD7 KLC2 RPL12 GRINA TRAF3 GDI2 GPX3 OLFM1 SLC35E2B PRUNE2 AGAP3 DDX42 PEAR1 GRTP1 CNP POMT2 ARMC5 MRPL53 CD33 AP3S2 SF3B1 TBCC ZNF236 BBX PGM2L1 RNF19B ZNF565 TMEM140 PRMT6 ZNF664 SLC23A3 FCHO1 DTNBP1 NSD1 ORC2 MYO16 F2RL1 ST3GAL1 DOK2 ZNF568 LAPTM5 TCL1A PTGES2 ARK2N PTPRC TCF3 SANBR PXYLP1 PDE5A CBX4 FUCA1 AFF1 GLTP MOCS2 CCR8 STAT2 GSDMB YWHAH SLC39A9 RPS10 ZNF142 NCOR1 MGAT4B RPS6 M6PR BUD13 TSC22D4 RANBP10 TSNAXIP1 THEMIS2 ZNF318 TMEM70 LZTS2 HYOU1 PHLDB3 SLIT1 JUND CISD1 STK25 MAN2C1 U2SURP

Column: 41588_2025_2223_MOESM3_ESM.xlsx-20_PAN-UKBB_MA_Coloc_Results-Unnamed_3
Genes (828): ATXN2 LMNA NICN1 HELZ2 ORMDL3 RITA1 TAGAP SLC23A3 NAA60 DNAJC4 TOP2B CRTC3 PSRC1 ST3GAL6 MIF CD164 PMAIP1 HRK RPS6 RPL13 HMBS SELENOO HEATR1 SHARPIN LLGL1 ASPRV1 CREBL2 ITGA4 ITGB4 KLHL23 IKZF3 PXYLP1 SGIP1 TRIOBP ACAP3 ZBTB35 GIPC2 BPTF FUCA1 MCM3AP SYK MESD KRTCAP3 LRRK2 C1QBP XPO6 STK10 BRI3 RAB7B ATP6V1A ZDHHC12 TMEM87B HSF2 ARMH2 IL17RA ARHGEF28 CD52 TEX261 OXSR1 ARGLU1 YARS1 DCPH1 TTC13 ZNF568 TIMD4 FAM53A TRIM24 ZKSCAN5 GLTP RPS10-NUDT3 FBXW8 PDLIM1 SEC14L2 ORC2 CCDC136 COPG2 FAS ZNF554 NBEAL2 COX7A2L CSNK1D ABO KCNQ1 SNN MRPL53 ZBTB4 JMJD6 ADAMTSL5 AKTIP RNF145 NT5DC2 FUT7 RNF185 TCAF2 CBX7 ILRUN AUH TAOK2 NSD1 CBL FCRL3 CSTF1 SIRT3 FBXO28 CCND2 P4HTM IFIT3 LRRC8B NLRC5 FHIP2B SUPT7L SFI1 CCM2 ZNF513 MAF1 SLC33A1 TPM2 TBX21 ALMS1 FCGR2B STK35 RER1 RBBP4 SPI1 DDTL TSR1 LASP1NB IPO8 APOL3 HBEGF KDELR2 DUS2 SENP1 TMEM121B NBR1 TBCC SLC41A1 PERCC1 ATP2B4 PNRC1 CSAD SLC7A1 RNH1 TNIP1 TTC28 SPHK2 LIMA1 GARS1 RNF213 LZTS2 ZFP90 GTF2E2 SENP6 PKN2 WAC MYCT1 CHST13 MEPCE SPACDR THEMIS LNPEP CARD11 CRIP3 USP7 CHMP1A SETD1B KLRC4 PRKCQ SBNO1 CHD7 AMPD3 SHISA5 M6PR AKT2 HSD17B13 SELL FADS1 SMARCD2 CBX4 COQ8A STK39 LAPTM5 EHD3 ZNF654 MUTYH SP140L MAP3K5 CCNI2 RHBDF2 SUV39H2 MS4A2 C19orf38 KEAP1 SLC45A4 SLC22A5 ZNF273 ZNF746 FCHO1 KAT2B ITGA2B ERAP2 SLC39A13 OGDH RASSF1 GRK5 MORC2 ZNF565 CDKL3 COPS4 ANAPC13 CNR2 RPL12 RBM6 ZNF341 SLC39A9 PABPC1 PGM2L1 IQCN CATSPER2 UAP1L1 SIRT1 BACH1 C10orf105 TOM1L2 USF2 STIMATE SPRING1 SNX22 CIMAP1B SLC61A1 TARS2 ANP32B ABHD17C RTEL1 MRPL23 ATP5IF1 POFUT4 IKBKE ARRDC2 ERI1 C2CD5 TMEM60 ZNF367 UNC5CL LYZ SLC5A11 MBOAT1 SRGN SERPINI1 CNIH4 POLR2K LPAR2 PTCH1 APEH ATP13A4 CTSW HSPD1 UBXN6 PARP11 CD33 SMG9 GCH1 HELLS TMCO6 IFITM3 THEMIS2 TRAF3 GAS2L1 RABEP1 ITGAL PTPMT1 RPA2 SIRT5 TENT5C SERF1B NELFCD TMEM120A PLXND1 CHLSN TMED8 ANAPC4 OLFM1 JUND MROH8 TCL1A MLEC C17orf107 CACNA2D4 DNAL1 CITED4 MBNL1 LITAF MXD4 RBL2 PPIP5K1 ZNF236 U2SURP ZNF668 ERV3-1 ERGIC2 SIK2 CAPS ST7L RCHY1 PLXNA1 GPAM USP42 MPHOSPH9 UBA7 HLX UPP1 L3MBTL3 UBA6 KLHDC7B KLRC1 ATP8B4 NFIC H3-3B PILRA GRTP1 TIGD6 NPDC1 MOCS2 KDM5A SENP7 SLMAP MYO16 PPARA WDCP METAP2 SEPTIN5 PTGES2 ST6GAL1 OPLAH CIITA CNP FGFR2 H4C8 RALB WDR6 LASP1 ZBTB46 RPP21 SBNO2 SPDYC S100A9 RHD NOTCH2 MINK1 GPR3 SPN AFF1 TIMM10B ENO1 IGF2BP2 ATP6V0D1 RPS26 EVI2B MED1 GTF2IRD2 KMT5A MIER1 SUOX MIEF1 SIRAL1 RCN3 PDIA5 NSMAF DDX42 MIEN1 WBP1L SIK3 LRATD2 BBX ARVCF MYBPC3 HNRNPK WWP2 STYXL1 CCR8 TUBGCP4 H2AC13 SERPINI2 GMIP FIBP LIPA GFRA2 BTBD7 RNF19B GPAA1 HMMR NAALADL1 DNAJC8 RHOF VKORC1L1 B3GAT1 HKDC1 COLGALT1 GPX3 SLC1A3 NAA50 POR PGAP3 ZNF282 TMEM70 CCN3 TMEM42 SH2B3 CSNK1A1 GCNT2 MEX3D CD14 EHD4 TRIP10 MS4A7 ZSCAN29 VEGFA SFMBT1 EEF1AKMT2 LY9 APBB1IP ARHGAP30 SLC26A6 ZYX TUFM HPS5 INTS13 FBLN7 C12orf76 GPATCH8 GCC2 ZNF281 TSNAXIP1 SMC4 CLEC18A UGCG PEAR1 HACD4 FAM117A PTPRJ CYP2D6 ZNF792 LCN2 KLC2 STAG1 NATD1 AKIRIN1 LARP1B GFOD2 RILPL2 RANBP10 TNFSF10 ZNF713 ARMC5 HIVEP3 MRPS31 DLAT GRB2 CRTAP CABLES1 BCL2L1 DENND4A TNNI2 NFKB1 PIH1D1 ARID5A RNF2 PFDN5 SERF1A FHIP1A PTPN2 HDGFL3 JAK1 SLC26A2 CANX ZNF320 FAM234B MXD3 WNT11 PHACTR4 HABP4 TIGD7 TCF3 IFT20 TADA2A LRRC25 GKAP1 PDIA3 SLC25A24 PDCD1 RPL23 ZNF117 GALNT4 JUP STARD10 PEAK1 CDK11B GABARAP MDM2 ARAP2 SRPRA PRELID1 CISD1 MTMR12 EVI2A MYO1G HMG20A AKAP13 TMEM106B NUP88 NUCB2 MRPL43 SMUG1 ATP5MC1 LUZP1 AP3S2 CPNE1 CBR3 DTNBP1 C11orf21 RAD23A SMPDL3B BLMH SPC25 MTOR CCDC32 BAG4 XBP1 QRICH1 TPM1 ATF1 DUSP6 CCDC142 DOCK10 ACP2 PRXL2A SLU7 PLGRKT UVRAG CSNK1G1 HGH1 CATSPERB PTMS CORO7 CCDC9 PIK3R3 FOS ASB2 CHD3 RUBCN CASTOR1 VCP YWHAE FADS2 CDC42 APOBEC3G RSU1 BORCS7 PTPRC SNX33 NCOR1 OLIG1 ADD3 BUD13 SLC35D1 DEF6 SAPCD2 IER5 CSTPP1 CDPF1 PPOX PPP2R3C ABCB4 STRADA TMEM50A ANKRD33B UBE2K HEBP1 PFAS STAT3 ITK UBXN2A MED27 LYN SH3PXD2B FZD5 GPSM1 CCDC175 GRINA LURAP1L CASP8 GPR108 BAK1 GDI2 SLIT1 DUSP14 HEMGN ARIH1 USF1 MAN2C1 PLEKHA3 ABCA2 SCAP PARP8 NEK6 BTF3 SCUBE3 ADD1 MUS81 TBC1D14 FCHSD2 TNFRSF14 MGAT4B JAZF1 PHLDB3 FCGRT PSD3 TBC1D12 TRIM46 SANBR PSMD5 SPATC1L HYOU1 ENDOD1 ATAD2B NNT PSMG3 ANKMY1 NEURL4 SCAND1 TNFRSF10A WASHC2C AGAP3 KMT2E TMEM185B KCNMB4 TK2 DOK2 ZFAND4 KBTBD6 CDK5RAP1 TNPO1 ANKRD17 PSMB10 STRN3 RSF1 PELO DDB2 STARD9 ATM ADSS2 CD36 NPEPPS SETDB2 FARP2 ACO2 TTYH3 RAB3IL1 BNIP3L CEP63 PRSS36 RAVER2 LAMB2 GRAMD1C CASP10 KIF1B CDK2AP1 BET1L RPS10 ABCC5 TMEM131L KLRC3 ANXA11 PLEKHA2 TCTN3 TOP3A MR1 SSH1 STAT2 ZNF132 SESN1 KCNN4 PRORP NLRC3 ZNF142 CAPZA2 KIAA1614 SF3B1 YWHAH YIPF2 ST3GAL4 CHEK2 IL2RB CXCR2 PDE5A TAF13 RARA TTC19 SPG7 SNAP29 SLC16A1 TRIM35 CARMIL2 MTF2 DR1 DCAF5 RGS3 BCL2L13 ID3 SIRPB1 GSDMB NAP1L5 TMPPE METTL21A TMEM259 IQGAP2 LCLAT1 ZBTB7B CHRNE SPAG5 ARK2N NUTF2 PARD6A NFKBIA SECTM1 XPO1 TSC22D4 KLF12 CCDC154 FBXW7 SLC35E2B MMUT TMEM263 NQO1 NFE2L3 ACVR1C TADA2B IGF1R TMEM140 ZC2HC1A MARCHF7 FES DIP2A ZBTB18 SPTBN1 PPP5C ZFPM2 MDH2 FCHO2 PIAS1 TBC1D4 NBPF19 LY6G5C OSER1 F2RL1 RERE TCAIM ZNF318 SWT1 PROX2 MRPS21 MINDY2 CNOT1 MYO9B PTK2B RNF182 S100A12 RAD17 RBBP5 TRIM59 KATNAL1 QNG1 KCNE3 PRUNE2 IPMK MS4A14 TWF2 ST3GAL1 ARHGAP19 WASF2 MAP3K6 HCAR2 NPIPA5 EPHB1 TSPAN14 ADRA2A RUSF1 CCDC92 REST TBX6 TULP4 DAGLB PKD1 PRMT6 STK25 EXOSC10 E2F7 VDR IFT122 PTPN1 TPM4 VAMP8 PPA1 SIRAL2 DOCK7 ANXA9 ZNF664 YEATS4 POMT2 CENPQ RNASEH2C CD177 SAMD15 ATXN1 CCDC17 BRD3OS PPP2R2D CDIP1 IL18R1 KALRN KCNA3 AMT PCDHGA10 PPP2R2A ENTPD6 SPATA20 TRADD TRIP4
